Paper: PMC10839672
Source: Rummagene, which extracts columns of genes from supplementary tables. Genes are given as human symbols even where the study used another organism, and not in the table's order.

Column: zr-45-55-S1.pdf-1-gene
Genes (41): ATF3, BHLHE40, CDX2, CYCS, DPRX, EGR1, ELF4, FOSB, HES4, HNF4A, HNF4G, HSPA5, HTATIP2, IRF6, ISX, KLF13, KLF3, KLF4, KLF5, MAF, MAFF, MEF2D, MEIS1, MXD1, NFE2L2, NR1I2, NR3C2, OVOL1, PIR, PPARG, PRDM1, PRDX5, SP110, SPIB, SSBP3, STAT1, STAT2, STAT3, UGP2, ZMIZ1, ZNF133

Column: zr-45-55-S1.pdf-2-NR1H4
Genes (25): AGMAT, ANXA1, BHLHE41, ELF3, ETV3, ETV7, FOS, FOXO1, HBP1, ID4, KLF6, NFE2L1, NR1D1, NR4A2, PBX1, PBX3, PPARD, SP100, SP6, SREBF1, TEAD3, TOB2, VPS4B, YOD1, ZNF654

Column: zr-45-55-S1.pdf-3-gene
Genes (16): ARHGDIB, BAG3, CCL5, CD2, CD247, CD3E, FYB1, FYN, IKZF3, KLF2, LCK, NKG7, PCLAF, PHACTR1, SERPINB9, TMEM123

Column: zr-45-55-S1.pdf-4-ENSSSCG00000001456-DQA2
Genes (15): B2M, CD19, CD40, DUSP1, FOS, HSPA6, LYN, MX1, NR4A1, PDE4B, PEA15, PLEK, SMC6, TP53I11, TSC22D3

Column: zr-45-55-S1.pdf-5-KRT20
Genes (17): AGR2, BPI, C3, CPSF6, CXCL2, CXCL8, FCN2, INSIG1, MS4A12, NPM1, OAS2, OASL, OLFM4, S100G, SELENBP1, SPINK4, STAT1

Column: zr-45-55-S1.pdf-6-C4BPB
Genes (19): ACTG2, ADM, AGT, ALDH1A1, C7, COL15A1, COL6A5, DCN, DPT, DUSP1, ECM1, FBLN1, HSPA6, LUM, NT5E, PLAC9, RARRES1, S100A11, YBX3

Column: zr-45-55-S1.pdf-7-RGS16
Genes (21): ACTA2, AGT, AOPEP, CRYAB, CSRP2, FABP4, FABP5, FJX1, GJA4, HSPA6, ITIH4, MGP, MYH11, MYL6, MYL9, NET1, OMD, PKIG, RPL10, TAGLN, TPM1

Column: zr-45-55-S1.pdf-8-ENSSSCG00000009182
Genes (21): ADGRD1, B2M, BGN, CCN2, CXCL2, CYP1B1, EFEMP1, FBLN2, GEM, GHSR, GJA1, IER3, IL6, NR4A1, NREP, PCOLCE, PI16, PLIN2, RPL10, SFRP2, TXNIP

Column: zr-45-55-S1.pdf-9-ENSSSCG00000022925-GTR3
Genes (18): ATF4, B2M, CAVIN2, CBX4, CCN3, CXCL14, CYYR1, GHSR, HLA-DRA, LSAMP, LYVE1, MMRN1, PTX3, RPL11, RPS16, SERPINE1, TGM2, TSC22D3

Column: zr-45-55-S1.pdf-10-RPS25
Genes (20): AMOTL2, APOA1, CCN2, CLU, CXCL2, FCER1A, GADD45A, GSN, ICAM1, IL33, IRF1, MAFF, MGP, NREP, PLAT, RPL10, SCG3, SPRY1, TM4SF1, TMSB10

Column: zr-45-55-S1.pdf-11-SERPINE1
Genes (16): ACTN1, ANXA6, ARHGAP18, BAG3, CD163, CPSF6, CXCL14, CXCL2, CXCL8, FLT3, HSPA6, ITGAE, MX1, SPINT2, TAP1, THBS1

Column: zr-45-55-S1.pdf-12-ENSSSCG00000014540
Genes (18): AREG, BAG3, CCNYL1, CD247, FSCN1, FYB1, GPR18, HBEGF, HLA-DRA, IL1A, IL1R2, ITGAE, PHF11, PLIN2, SOD2, SRGN, VMP1, XCL1

Column: zr-45-55-S1.pdf-13-ENSSSCG00000004670
Genes (21): ABLIM1, ADGRE5, ADGRG1, AHSA1, ANXA6, BHLHE40, CHORDC1, CTSW, CYCS, MT-ATP8, NKG7, PCBP1, PCED1B, PDE4D, PLK3, RPS12, SATB1, SH2D2A, SMC4, TCF7, TUBA1B

Column: zr-45-55-S1.pdf-14-ATF4
Genes (17): ATP1B2, BAG3, BHLHE40, CD2, CD4, CTSB, CYTIP, FYB1, ICOS, KLF2, RGS1, SERPINB1, SPNS1, TP53I11, UBB, VMP1, YBX3

Column: zr-45-55-S1.pdf-15-SERPINB9
Genes (18): ADGRE5, APEX1, ATP2B4, CTSW, CYCS, EIF3L, HSPA6, IFITM3, IL6R, KLF13, MX1, NET1, OAS2, RPL10, S100A11, STEAP3, TUBA1B, YWHAQ

Column: zr-45-55-S1.pdf-16-HERC6
Genes (21): ACTA2, APLNR, CCL2, CCL4, CDH13, FABP4, FKBP5, GHSR, HSPH1, IL6, LXN, MGST3, NREP, PDK4, RGS16, RPL10, S100A11, SOD2, STAT1, TGFBR2, TMSB10
